Source: Rummagene, which extracts columns of genes from supplementary tables. Genes are given as human symbols even where the study used another organism, and not in the table's order.

Genes (19): APAF1, CTNNA3, CYP1A1, GSTA4, JAKMIP1, LNX1, LRRCC1, MCC, MEI1, MTO1, MYO5A, PARD3B, PHAF1, POFUT1, PYGL, SLC25A1, TBXT, TIAM2, TTLL4
Column: fonc-05-00236.nxml--Gene
Caption: Apart from the two separate SMARCB**1**  Twenty non-synonymous mutations predicted by POLYPHEN2 to be detrimental to cognate protein functionC16orf70C13orf25MEI1LRRCC1TTLL4JAKMIP1MCCCTNNA3MYO5APARD3BTIAM2TLNX1PYGLMTO1POFUT1SLC25A1CYP1A1GSTA4APAF1

Paper: PMC4617150
